Paper: PMC11135036
Source: Rummagene, which extracts columns of genes from supplementary tables. Genes are given as human symbols even where the study used another organism, and not in the table's order.

Column: mmc7.pdf-19-DL
Genes (7): EDAR DMPK GDF15 SPTBN4 XK LTA LIAS

Column: mmc11.xlsx-B-Alternate_IDs
Genes (40): PRDX2 A2M GLRX SERPINC1 PRDX6 HBG2 ACTB HBE1 ATP6V1B2 S100A6 GSTP1 PEBP1 SOD1 HBD HBZ MIF S100A4 CA1 ITIH3 SERPINA1 BLVRB GAPDH PPIA TF ATP5F1A ALB HBG1 SELENBP1 EEF1A1 ACTC1 GPX3 PRDX1 CAT CA2 PGK1 PARK7 HBA2 POTEE HBB LDHB

Column: mmc11.xlsx-D-Alternate_IDs
Genes (62): H2AC6 AHSG HPX ACTBL2 SPTB PGD PSME1 VCP SERPINA9 CCT3 FGG SPTA1 SERPINA3 PSMD1 ALDH1A1 HRG ITIH1 PSMC2 CP PNP STOM TUBA4A CCT4 APOA1 BSG SLC4A1 PPIA TUBA8 SERPIND1 ITIH2 A1BG TCP1 PARK7 GMPR2 SERPINC1 LDHB FSIP2 PON1 LGALS1 ANK1 ATP5F1B H3C1 FETUB SERPINF2 GC ACTC1 GSN TRIM3 HSP90AB1 HDHD2 FGB SERPINA1 BPGM HBZ CA1 ALB CA2 CCT5 VCL TKT BLVRB APOB
